Source: Rummagene, which extracts columns of genes from supplementary tables. Genes are given as human symbols even where the study used another organism, and not in the table's order.

Genes (24): SOD1, LTF, PGM1, FLNA, RETN, PNP, LCN2, TPI1, GPI, LCP1, SH3BGRL3, MDH2, CAMP, TKT, VCL, GAPDH, LTA4H, PGK1, YWHAG, HSP90AA1, HSPA8, ENO1, YWHAZ, PGD
Column: 40560_2026_954_MOESM2_ESM.docx-0-Abbreviation

Paper: PMC13660192
